Paper: PMC6691350
Gene lists read by software from the paper's tables and supplementary files (Rummagene). Names were converted to human gene symbols, whatever the organism studied; row order is not kept.

Column: fcell-07-00144.nxml--Human_GENE
Caption: and marmoset, and other mammals such as cat, dog, pig, horse, cow, and opposum (**Table 4**)  Site of genes on human chromosome 19 in other mammalsSIRT6PLIN3UHRF1KDM4BTINCRRFX2VAV1MBD3L4INSRZNF358MAP2K7FBN3HNRNPMZNF558OLFM2DNMT1DNM2CARM1DMNT1MD3L4UHFR1
Genes (13): UHRF1 SAFB2 ZNF69 MBD3 ZNF44 ZNF443 HNRNPM ZNF699 DNMT1 SAFB ZNF627 ZNF823 ZNF358

Column: fcell-07-00144.nxml--GENE
Genes (18): ZNF358 DNM2 UHRF1 RFX2 VAV1 MBD3L4 CARM1 FBN3 TINCR HNRNPM MAP2K7 ZNF558 PLIN3 KDM4B OLFM2 DNMT1 SIRT6 INSR
